Source: Rummagene, which extracts columns of genes from supplementary tables. Genes are given as human symbols even where the study used another organism, and not in the table's order.

Genes (1302): CIAPIN1, TBCB, SMC1A, DDX1, CDCA8, SURF6, XRCC5, NCBP3, CTCF, TBC1D9, LMAN2, PTBP2, NOL10, MKRN2, IGF2BP2, PABPC1, SNAP29, ATXN2L, EIF3K, EIF6, LRPPRC, GCN1, NEDD8, RCC2, ZC3H14, CAVIN1, GDPD3, NCOA5, FYTTD1, RRS1, TPX2, PTBP1, MTHFD1, VRK1, RPS12, RRP9, BYSL, EXOSC4, ZRANB2, SNRPD3, DLST, POLR2C, SF3A1, KIF2A, RBM22, RPL21, DNAJC21, FN1, HEXIM1, TPM4, GPX4, KRI1, CEP164, SEC23IP, KRT17, ACLY, RFC4, SNRPB, RPS19BP1, SRSF3, WDR43, GOLGA2, HSP90B1, SNRPD2, MAP4, RPL4, PNPT1, POLQ, HSPA5, PGK1, HNRNPH1, DEK, G3BP2, PSMD5, UTP14A, RBM17, CENPC, DIP2B, SMARCA4, KHDRBS1, AK2, RSL1D1, ACAT2, MAK16, ALYREF, PQBP1, RTRAF, CHD1, TADA3, RPL13A, POLR1C, HNRNPAB, TMED9, CASS4, CHORDC1, DDX10, CCDC86, CPNE1, GSTK1, RPL23, DNAJB1, BRIX1, MYH9, TIMM50, RPL34, CSNK2A1, RPL22, DBN1, LAS1L, RBM12B, EEF1D, SNRNP40, NSUN2, FKBP1A, PIN4, SMC2, DNAJC8, SRSF7, DDX17, PHF5A, RPL7A, HNRNPUL1, FEN1, CT55, BMS1, CSNK1E, HSPA1B, CWC27, FIP1L1, YWHAB, PHB1, UTP11, ANXA1, VDAC1, CCDC9, USP48, PRDX2, SLU7, NUDT21, SRFBP1, EXPH5, ALDOC, ANP32E, EDC3, NOP10, CCAR1, PIP4K2A, AK1, ACTN4, NPM1, TCEA1, HMGB2, HSP90AB1, UPF3B, KRT9, RBM6, DNAJC9, MAPK3, APOBEC3C, CKB, HDGFL2, DDX50, ACADM, CHERP, TFRC, CKAP5, BZW1, TMPO, WBP11, SQSTM1, RPL36, LENG8, COPB1, SPN, NKRF, RRP1B, FCF1, HADHB, HNRNPK, UFD1, ORC1, TUBA4B, C8orf33, API5, PPM1G, DDX55, HSPA4, TSR1, GALK1, PRKDC, CBX5, NOC3L, SEC24C, LRRC47, AP2S1, RECQL, ABCF1, RPL32, FLNC, HBS1L, NCBP2, GLRX5, EIF2S1, LMNA, IYD, RPL36A, RPS8, TXNIP, NOC2L, SMC5, ZNF318, PPA1, TBL3, NOP16, SRSF5, GMPS, NOL8, ENO1, WDHD1, SUB1, PRPF8, ABCB7, RGS10, ECH1, MLF2, GNL3, LSM8, CRKL, CDK1, BLVRB, YDJC, SNRPB2, TOMM20, HMGN1, MDC1, FUBP3, SCP2, PSMD13, TRIM23, IFT25, UBA1, PSMA7, RNF123, HBA1, DDX46, SETBP1, NOP9, PCLAF, TAF15, MYL4, TXLNA, HSD17B4, LDHB, NEDD1, NOP53, GANAB, REL, MAPK1, TOP2A, RNPS1, TUBB4A, SF3B4, DNAJC7, CPSF6, TES, PLK1, MATR3, PRKCI, PARN, RPL7L1, PYCR2, CCT4, AHCY, NFATC2, C9orf78, LAP3, PPA2, KRT16, NCBP1, CCDC61, FASN, RBM34, DKC1, DNAJA2, FTSJ3, ACIN1, IGF2BP3, KRR1, PRPF3, PAK1IP1, NKAPD1, MAPRE1, CDK9, MSH2, ACTR1A, CDC73, H3-7, RPL5, TNPO1, ZNF787, TPM3, PTPN12, PPIE, TUBB4B, CCT2, ANXA7, SRP9, NOSIP, ZNF326, RRP15, COLGALT1, KIF4A, CDC37, YWHAE, SPC25, SRSF9, EHHADH, RPL18A, PRRC2A, FSCN1, C11orf98, ALDH18A1, RCL1, PLCB3, DNTTIP2, PSPC1, POLR1F, RRP8, RRBP1, FRG1, STAU2, PWP2, PELO, RPS2, SNRPA1, ABT1, TRIM25, PSMC4, CDK11B, RPL31, APOC3, NAP1L4, COPB2, RNMT, DDX41, DDX56, BCCIP, TUBB6, GLUD1, KRT14, IARS1, EIF4EBP1, COPA, PUM3, HBG1, XPO5, STAT3, TUFM, MLF1, RPS4X, RPL37A, UTP23, EPB41, POLR2B, RAB14, SUGT1, SRP14, UBTF, FBF1, LYZ, RPL24, SF1, DDX24, BOP1, TLN1, TMEM109, MCM5, PTGR3, TOMM34, NELFE, EIF3D, MCM2, NLE1, MRPL3, PSMC2, POLD3, NDUFS2, WDR75, XRN2, HBE1, CCT6A, PCF11, TNIK, RPS19, RANBP2, PKP3, VDAC2, PRPF4, IMPDH2, CHTOP, NGLY1, RBMX, GRWD1, ANK1, MCM6, WDR3, IMP3, GTPBP1, PCBP2, ARL2, RPL6, STMN1, EXOSC10, SRSF8, CCT8, RRP12, GLUL, AASS, HSPD1, PPP1R26, AGPS, ATP5F1C, MAGEB2, SLTM, OFD1, ZYX, CROCC, RPL27A, COIL, DCD, COX5B, TXN, DRG1, HADH, CSDE1, NUCLEOLIN, RPS23, PLOD1, SOD1, SNRPF, PFN1, SYF2, RPL27, ACO2, WDR46, USP5, CEP250, UTP6, EPRS1, SNX3, PDCD6IP, ARGLU1, RPL18, RACK1, DYNC1I2, SYNCRIP, NUCKS1, KHSRP, THOC3, MARS1, PRKAR2A, C19orf47, CEP131, ANKRD26, RBM4, DDX39B, KMT5A, RARS1, SRP72, AMER3, BAZ1B, RAD50, MDH2, NOP56, NUDC, ACOT7, ZNF165, PA2G4, MPP1, SSBP1, SNX7, DDX21, HNRNPA1, SNRPA, PHGDH, PRDX1, GAPDH, RCC1, SERPINA2, GTPBP4, PTBP3, HSPA9, SRP68, CTDSPL2, DLAT, CDV3, PPP1CA, ELAVL1, PRPF38A, CDK2, VTN, RNF113A, ELOA, SRRM2, SREK1IP1, LUC7L2, DAZAP1, PSMD14, SART1, SNRPD1, YBX1, CALCOCO2, NAA10, EDC4, PRP4K, KPNB1, KRT2, HNRNPD, REXO4, FDXR, CAT, LSM4, APEX1, CEP43, SMC6, AP3B1, RBBP4, KRT77, KNOP1, H1-4, STRAP, FKBP5, CWC22, RPL10A, UTP3, PINX1, TOP1, RPS18, PDCD11, DDX3X, METTL13, FUBP1, AKAP1, SLMAP, HNRNPC, OGDH, MPHOSPH10, PRPF6, EBNA1BP2, EWSR1, DDX31, FGFR1OP2, PPIL1, RCC1L, DDX23, RPF2, ACOT8, STXBP2, SUPT5H, ALB, BOLA2, RPL7, COPG2, NOLC1, PCBP1, PSMD12, S100A9, RBM39, SKP1, RANBP1, FERMT3, VAPA, HNRNPL, MAP4K1, SAFB, EIF3A, MTREX, HNRNPUL2, UTP20, MRTO4, RPS26, PPP1R12A, SARNP, P4HB, CDC5L, RSBN1L, NGDN, ACSL3, DHX9, MYH11, GTSF1, CALU, POLR1B, SNRNP27, FSAF1, PDCD10, TRMT112, CCT3, OLA1, RPLP1, EIF2S3, SF3B6, KARS1, LRRC59, RPL35A, TUBA1C, RPL23A, PRPF19, RBM15, LARP7, TMOD2, PPP2R5D, HEMGN, HNRNPR, PGD, ILF2, RUVBL1, SNRNP200, SDAD1, H1-5, RBMX2, RPS24, IK, LSR, POLR1E, APRT, USP10, CDK5RAP2, RNF20, CAPZA1, SREK1, RPL11, RTN4, WDR1, POLR2I, CHMP2A, SERBP1, RBBP6, WTAP, HSP90AA1, BCLAF1, ZNF207, PKM, PSMC5, PSMD6, KPNA3, POP7, CORO1C, BTF3, FOXE3, CBFB, RPF1, NPM3, LMAN1, POLDIP3, HDGF, MLEC, PRPF38B, ACOX1, CCT5, SF3A2, IMP4, MKI67, LGALS1, SUPT16H, TFAM, HADHA, PPP1CC, ATP5F1A, MT-CO2, RP9, LSM12, MCTS1, TRMT2A, NUMA1, YWHAG, USP14, LYAR, YJU2, SSR3, ESD, CAD, FBLL1, CMAS, PCNP, EIF4B, KPNA2, NSUN5, EMG1, AKAP8L, BAG4, EIF3L, RBM8A, TTLL13, NAT10, SAP18, SDF2L1, ODF2, LARP4, NHERF1, RPS15A, SRSF11, ZC3HC1, LONP1, NAA15, PUF60, YWHAH, HCFC1, RPS17, AARS1, HNRNPH3, HNRNPF, UBE2M, DLD, LDHA, GPKOW, DDX54, EIF4G1, GRB2, RPS11, TGM2, UBE2L3, H1-2, RBBP7, GSTP1, RPS10, TIA1, NDUFAF3, HBG2, SDHB, SF3B2, PES1, ARL8B, MSN, USP36, MRFAP1, CALR, CTTN, RBM28, LUC7L, SPEN, STRN, CAVIN2, PCYT1A, NOL6, PLEC, SCAF1, DDOST, RPS3, LUC7L3, DCTN1, DNAJB6, RPS28, KIAA1143, NOP58, EIF3F, RPSA, TRAP1, SCAF4, AP2M1, SNRPC, VIRMA, PABPN1, RBM14, AASDHPPT, CLTC, MRPS16, CEP89, GDI2, RSRC2, SART3, DSTN, BCAR1, SEC63, LIN28B, HNRNPA0, PSMD2, RTF1, PHF6, WDR74, SNRPE, HNRNPM, CEP97, U2AF2, TRAF4, MFN2, RPL26, MTA2, SMARCA5, MNAT1, PDHB, EZR, ZNF638, RBMXL1, FBL, RPL38, CMPK1, RFC5, EMD, BLM, LTV1, MTDH, HMBS, KRT18, MAGI1, PPIG, RSL24D1, EIF3I, BZW2, LIG3, CIRBP, EIF2S2, ZC3H13, ATXN2, RPL19, SCRIB, PPIA, KRT8, SRPRA, RALY, TCERG1, EDF1, ZC3H18, U2SURP, CNN2, UTP15, GLRX3, DDX6, CAPZB, RPP25, RPL29, NDUFA9, GPR176, SRSF4, KRT19, UTP4, KTN1, PDAP1, SPICE1, HNRNPDL, DAP, PPP1CB, HNRNPH2, PPID, PNKP, CSNK2A2, KHNYN, DDRGK1, CCDC59, RAB2A, YARS1, ANP32B, RPA1, ACAA1, WDR36, RPL37, DHRS4, PPP1R8, NXF1, DDX39A, TCOF1, THOC1, RPL12, AKAP8, TUBG1, UTP25, FXR1, GRSF1, RUVBL2, BUB3, PRDX6, TFG, SPCS1, CEP170, SNIP1, ALDOA, GFPT1, AHNAK, TBC1D8B, TUBA4A, SF3B3, RPS3A, RPS6, PNISR, TRA2A, COPE, MEPCE, MSH6, SDF4, POP1, EFTUD2, RPN2, AKAP9, SRRM1, DNMT1, MCM3, MYCBP2, FAM50A, HNRNPLL, PPAN, PPP1R12C, CAPN7, RPS14, TK1, ARPC4, ZNF22, ILF3, EIF3G, DIMT1, SPC24, RAB5C, PCNT, SMC3, AKNA, MOV10, RPL17, PPIB, PCM1, RFC1, CLIC2, EIF3E, MBD1, EIF5A, CASC3, SRRT, ACOX3, PRKCB, CANX, HMGN2, PDIA3, MTPN, KRT1, ETFB, SLC25A5, COPG1, DARS1, SF3A3, TFIP11, IQGAP1, CCDC124, GNL2, RBM25, ARL6IP4, ZC3HAV1, SRSF10, TRIM56, HMGA1, MAPRE2, SNU13, RRM2, DBNL, TOMM22, PICALM, EIF4G2, STRN3, KRT10, RTCB, NUP210, THRAP3, RPS13, EIF3B, ANXA2, STIP1, LASP1, RPL35, CNTRL, SARS1, DHX15, SMNDC1, HBZ, HMGCL, SPOUT1, HSPA8, CHD4, ZC3H11A, NNT, AFDN, RAE1, RPS16, NOP14, ASNS, ZNF512, EEF1G, FH, MACROH2A1, PSMG1, ZNF598, ARCN1, SDHA, SERPINB9, HSPB1, UBAP2L, PDLIM5, WDR33, RAN, NDUFA10, NONO, GMFG, PSIP1, ISG20L2, U2AF1, IQGAP2, MRI1, H4C1, POLR2A, TIAL1, PNO1, SRSF1, KIF22, CFL1, SAFB2, ABCF2, SLC39A7, HP1BP3, FLNA, ESF1, RNH1, ATP5F1B, AAMDC, DNAJB11, ZNF740, OARD1, G3BP1, PCMT1, TJP2, EIF4A1, DHX16, TRIR, CEBPZ, RBM27, SMCHD1, CMSS1, RPL10, YWHAQ, FUS, AQR, NOC4L, PYCR1, OSTF1, PPWD1, HNRNPA2B1, USP39, SBDS, ZNF800, MOGS, RRP1, CSNK1A1, RPL14, BUD31, SFN, TRPC1, PRC1, HDLBP, HNRNPA3, H2AX, PPIL4, EIF4A3, BRINP1, XRCC6, CWC25, PARP2, HMGB1, RAB10, NOL7, SERPINH1, PCNA, AAAS, GTF2F1, KLHL7, TTF1, RPL13, C1QBP, RPN1, LCP1, PARK7, ESYT1, TXNDC17, TRIM5, NOL11, SNRNP70, VIM, NUP54, PAF1, SSRP1, WDR82, PHF8, NKAP, NSRP1, POLR2H, TTLL11, ACTR3, EIF5, CCDC137, WDR12, H1-3, MCM4, DNAJA1, ZCCHC17, ALKBH5, CKS1B, BUD13, ERH, YWHAZ, FKBP4, GARS1, TRA2B, RPA2, ADAR, CCT7, MYBBP1A, PKHD1L1, LARP1, VCPIP1, EIF2A, DDX27, ATAD3A, BAG6, PTPN23, TSLIG3B, NDUFS3, KPNA4, TRIM28, PARP1, KIF2C, DNM2, PABPC4, ZNF706, HRNR, CLIC1, RPS25, GSTO1, SFPQ, NOM1, RBM12, SON, TRIP6, RPS15, SNW1, RBM26, IDI1, SUPT6H, UPF1, NDUFAB1, TUBGCP2, DHX36, RDX, PRPF31, DDX18, ASH2L, SRI, CMBL, SSR1, POLR1G, PAICS, GPATCH4, CTNNBL1, PSMD9, PSMA1, EIF4H, CEP350, VCL, SF3B1, CBX3, PHB2, ABCE1, NUSAP1, SSB, PSMB7, RPL15, CNTROB, DCAF13, NDC80, NIFK, HYOU1, TRIM44, SRSF6, DDX49, MCM7, PNN, TOP2B, KMT2A, RO60, RPL9, GART, KRT5, YLPM1, EIF4A2, CCDC77, NOP2, CYCS, ZC3H15, RPL28, DENR, CFAP20, NVL, GLO1, SSX2IP, GAR1, SELENOH, PTK2, STEEP1, ROCK2, RRP36, TSLIG2, BAZ1A, CCDC50, RBM19, IGF2BP1, NAP1L1, PDCD4, SRPK1, THOC2, H3-3A, UTP18, H2AC21, HNRNPU, PDLIM7, NUP214, RBM10, H1-10, CDC45, HAT1, TCP1, SACK1A, RALYL, BTK, PPIL2, EEF2, SMU1, NDUFS7, RBM3, TXNL4A, PSMA4, PSMD3, PPP2R1A, TRMT1L, RPS9, TUBGCP3, TXNL1, TARDBP, SEPTIN2, TBC1D5, PXN, DHX38, CS, CCNA2, VDAC3, VASP, PRPF40A, NDUFS8, SND1, C1orf35, TJP1, PRKAR2B, YTHDC1, TUBB, CWC15, MAGI2, CWF19L2, SMC4, MFAP1, CAP1, COMT, TMA7, XPO1, HEATR1, DDX5, NDUFAF4, RPL3, CSNK2B, TAGLN2, TACC3, RPL8, ZNF24, ETFA, ISY1, HSD17B10, POLR1A, STOML2, IARS2, CPSF7, LMNB1, DDX47, CCNK, EIF5B, CALM3, URB1, ARF5, VARS1, DYNC1H1, MRPL4, POLR2G, RPS7, DDX52, PIBF1, VCP, TRAF2, RPS21, SRSF2, ATXN10, UNC45A, RPS20
Column: bcd-25-0112_supplementary_tables_s1-s7_suppst1.xlsx-Supplemental_Table_1-Unnamed_3; bcd-25-0112_supplementary_tables_s1-s7_suppst1.xlsx-Supplemental_Table_1-Unnamed_15; bcd-25-0112_supplementary_tables_s1-s7_suppst1.xlsx-Supplemental_Table_1-Unnamed_29

Genes (846): LYPLA2, CAP1, CFL1, RAN, XPC, UBN1, CDCA8, NOP10, NOP58, RPS17, RUVBL1, OLA1, TBCA, H2AX, RPL31, CEP350, SRP14, MYL6, UBXN7, PUM3, RPS15A, ANKRD26, SNRNP70, NACA2, SNU13, AHCTF1, RBM33, ABT1, RACK1, TXNL1, ACLY, HIRIP3, H1-4, POLR1A, ZFP91, KPNB1, UTP6, MCM7, LARP7, EIF4B, RTF2, NUP98, MPP1, SERPINB1, SF3B6, H4C16, SF3A3, FLNC, NOP2, EBNA1BP2, RBMX2, THRAP3, MTREX, PIN1, HIC2, CENPC, HMGB1, RACGAP1, SUMO1, CFAP20, SF3A2, IK, TOMM34, DNTTIP2, CMSS1, SERBP1, NMT1, MSH6, DNAJC8, XRCC6, DHX16, KRT10, RSBN1L, RBM28, RSL1D1, ABCF1, NOP56, ZCCHC10, DDX42, LUC7L3, FAM50A, BYSL, RPS3, PRPF4, RPL7, ZBTB7A, DDX31, CCT7, IMP4, RNASEH2B, NUCLEOLIN, SIN3A, CNTNAP4, EXOSC2, THYN1, KRT82, PHF2, RCC2, SRSF4, LUC7L, DENR, MAGEB1, USP48, RPL15, RANGAP1, SMC3, NKAP, H1-5, PTBP1, HMBS, GATAD2B, HSPA5, RARS1, ZNF165, RPL18, CKB, SSRP1, NUDT21, TKT, KATNAL2, SNRPD2, NIFK, CCDC59, SRP72, PBK, RPS8, PQBP1, PTBP2, RPS16, GNL3, RBBP7, TMPO, TMA16, RBM34, RPS13, VCL, SF3A1, RNGTT, EIF6, PPM1G, RCC1, RPL34, MTA2, POP1, SRSF6, UBXN1, GAR1, KIFC1, PHGDH, RPL36A, PDAP1, SBDS, EFTUD2, TRIR, DDX50, VDAC2, SND1, DDX27, AATF, ANXA1, SMNDC1, NAMPT, UFD1, RPL37, PGD, CAPZB, DDX41, FTSJ3, RNPS1, RBM17, RPS12, RAD50, CCT3, RNF2, RPL27A, ZNF16, AHCY, TPI1, AURKB, ZC3H15, KIF22, SRFBP1, SNRPE, PHF14, NPM1, MEAF6, H1-2, TIMELESS, GMPS, LMNB1, KRT8, GRB2, EMG1, PSMA3, CALM3, PRDX2, TOP1, WDR18, GATAD2A, PRDX1, RPL32, GLYR1, EIF2A, LDHB, DAXX, HNRNPA1, KRT5, RECQL, GAPDH, PRPF40A, POLR1F, NASP, MTPN, NOM1, MAGEB2, PHB1, COTL1, SMCHD1, ESF1, EEF1G, CCDC86, HCFC1, NSUN2, RRP12, UTP18, PDS5A, MCM5, VRK1, ARHGDIA, RBM19, CEBPZ, ACIN1, TUBB, TCERG1, UHRF1, RPL18A, DDX49, SPTAN1, ARFGAP2, UTP25, NUCKS1, SUGP1, RRP15, VCP, ELAVL1, CHD1, NOP16, RFC4, LIMS1, PDLIM1, SURF6, HBE1, STRAP, CMBL, RPF1, PPP1CC, ZNF771, STIP1, TTF1, CBX1, ARG1, MRTO4, HEATR1, PCNA, NSRP1, SRPRA, ASH2L, CCT2, SORD, RPL35A, RPL6, RPL36, UTP4, EXOSC10, CCT8, TBL3, GNL2, SNRNP200, DDX21, UTP15, MORF4L1, TTC39C, PRPF31, PDCD11, PSIP1, CNTN6, ZNF800, DKC1, CNN2, MNAT1, BRIX1, USP1, SRSF5, SSB, GPALPP1, PDE11A, UTP20, RPS24, TXLNA, SUB1, DIMT1, ZFX, DNAJA2, EZH2, HSPB1, DHX37, RPL22, SRRM1, POLR1D, BCLAF1, HAT1, DDX1, MCM3, NOC2L, PARP1, XRN2, BCAR1, FKBP3, HNRNPL, BRPF1, RPS3A, RPL23, CRIPT, EIF5B, BOP1, TUBB4B, WDR1, RPL28, DDX54, RPP38, SAFB, RBBP4, NOL11, FKBP5, SNRPB, CKS1B, NOP9, MYH9, PDLIM7, RPS15, RPL5, ELOA, MCM2, MAP4, PPP1R26, PRPF19, YWHAZ, DYNLL1, YBX3, LARS1, API5, RFC2, UBE2I, CTNNBL1, CDC73, CTCF, DHX15, CCT5, EIF2S2, DDX52, HOXB9, C11orf98, SSU72, LLPH, SRRM2, KRT1, HNRNPM, ZNF318, FUBP1, CCAR2, NOLC1, LYAR, HBZ, EEF2, CROCC, PPID, ZC3H14, KRT77, POLR1B, SNRPD1, THUMPD1, AIMP1, PES1, TAF1D, FAU, MTRF1, DDX55, GTF3C4, LUC7L2, EPRS1, NUDCD1, ZCCHC7, RPL35, CACYBP, XPO5, RPL10A, DDX24, KMT2A, PHF8, POP4, DDX51, WRN, COIL, EIF4H, ZNF787, RFC1, CCDC71L, HSPA1B, SREK1IP1, CCDC137, PSMD9, PPIA, RSBN1, FSAF1, C19orf53, GTF2E1, SNW1, ELOC, VAPA, XPO1, COPZ1, PRP4K, RPL8, RPP25, TFIP11, CWC25, HNRNPD, PWP2, DHX9, RRP1B, ILF2, HMGB2, PWP1, MSH2, PRKCD, NKAPD1, RPF2, CETN2, DSP, EIF2S1, RRP9, ZRANB2, RPL21, BAHD1, WDR46, RPS10, BAZ1B, OARD1, HSP90AB1, MCM3AP, SCLT1, NOL7, NUP153, PRDX5, GTF2F2, DAP, WNT8B, AP3D1, HMGA1, H1-10, RPL24, VARS1, TAGLN2, DDX47, CCNA2, RPL14, SPOUT1, SRP9, ZNF706, S100A9, RPL19, ATAD2, BLM, PPIG, ERH, ZNF622, RPS5, USP7, POLR2L, TRMT1, CBX3, TADA3, EXOSC5, PRKRIP1, MRE11, EXOSC9, FRG1, DNAJA1, SNX3, CDK1, NOL10, CHD4, FSCN1, ADAR, SMC1A, YWHAB, SF1, MORF4L2, RPS23, ZYX, RPLP2, GSTP1, RBM25, NKTR, OSTF1, SDE2, FHIP2A, CACTIN, KIF2C, SSR4, TXN, HMGB3, NOSIP, CHMP1A, FLNA, SUPT5H, SMC2, FEN1, CASS4, TAF1C, RPL17, STAT3, SMARCAD1, UBE2E1, NUFIP1, PCBP2, GTF2I, RPS19BP1, KPNA2, EIF3J, TES, RPA1, RPS9, CLIC1, KRT19, RBBP5, TCOF1, HDGF, LMNA, POLR1G, RPL27, SPTY2D1, CDK11B, PINX1, SUGP2, RPL10, RTCB, RNH1, ZC3H8, TMA7, CSE1L, PRPF38B, RPS11, DDX10, SREK1, PA2G4, WDR36, EXOSC3, XRCC5, MPHOSPH6, RRP36, RPS19, HIRA, SMU1, MYBBP1A, ZMYND8, STMN1, PCF11, PCMT1, C1orf52, WDR70, ARL6IP4, WDR3, WDR74, PCBP1, MFAP1, ANXA2, NONO, NUDC, STK10, SDAD1, RNF113A, NEDD8, UTP14A, HNRNPLL, RANBP3, RPS4X, TBL2, RPS14, TPX2, SNRPA1, YWHAQ, VBP1, RPL11, SUPT16H, KRT9, MAK16, COMT, APEX1, UTP11, RAB23, RPL3, CBX8, RPP40, DDX3X, KDM3B, DCAF13, KRR1, CORO1C, RPS6, ZNF24, CDC37, NOC3L, NAT10, MARS1, KNOP1, TOP2A, BPTF, PCNP, SF3B3, BRD2, S100A11, C1orf35, NGDN, ENO1, CTTN, RUVBL2, LRRC59, SFPQ, ACTN4, KPNA3, REPIN1, TENT4B, CRYBG3, UBE2L3, TAF1B, RPP30, KRT2, CHD2, RBM4, WRNIP1, EPG5, DDX46, NANS, PPME1, DDB1, RBM39, METTL14, CSRP1, KRI1, CSNK2B, SF3B2, FBL, DEK, PIN4, MKI67, RPL13A, PEBP1, TRMT1L, SART3, ORC6, C9orf78, NUP214, MAT2A, LDHA, RPL4, HEXIM1, GPATCH4, PNKP, TOP2B, RRP1, RPS7, TCP1, PRPF6, RCL1, HSPA8, PUF60, CCT6A, KIF4A, DARS1, RSL24D1, ENY2, EIF4E, CRKL, WDR75, NELFE, ZNHIT3, RPS21, DDX18, HNRNPAB, SRRT, INCENP, RMP24, ANXA11, TLN1, BUB3, PHC2, MDH2, ZNF281, ASNS, HP1BP3, MPHOSPH10, HMGN2, NOP14, MAPK1, ANP32E, SELENOH, REXO4, UTP3, AARS1, GTF2B, PFN1, UBE2S, PPIL4, PRDX6, MEPCE, CBX5, RRP8, ZCCHC17, CDC5L, RPL13, PGK1, ALDOA, RPS25, SERPINB9, MORC3, LYPLA1, RPL23A, PHF6, MCM10, DNAJC9, POLDIP3, FASN, GTPBP4, PRKDC, PRPF38A, EXOSC6, CMAS, KDM1A, SMARCA5, CAPZA1, LIG3, CPSF6, CPSF3, HDGFL2, SART1, KRT18, RP9, RNMT, C19orf47, MSL1, KARS1, WDHD1, PSMD2, ZNF687, BAZ2A, NIP7, ABCE1, TPM3, SLC4A1AP, HSP90AA1, NKRF, NOL8, GTSF1, CMPK1, MCM6, RPL7A, EXOSC4, RPL26, PSMA7, ARHGEF2, PPAN, SARNP, EDF1, TONSL, U2SURP, LASP1, STEEP1, RANBP1, RPL38, IMP3, H1-3, GNL3L, CARM1, RPS2, ANXA7, ILF3, NUB1, CWF19L2, ZNF574, RPS20, XRCC1, POLR1C, GTF2F1, MACROH2A1, PSMC3IP, NSA2, TRAFD1, SON, PHIP, DNMT1, PABPC1, GTF3C3, PPIH, AURKAIP1, TALDO1, ZC3H18, ZKSCAN8, USP39, EEF1B2, TRIM28, FCF1, PSMA6, TGM3, MLLT1, PSMA1, CFDP1, NUMA1, COPB2, RMP64, SMARCA4, POP7, DDX6, RTF1, SNRNP40, ESD, RRS1, DDX56, NOC4L, ZNF845, POLR1E, RAB7A, HMGN4, RPL7L1, PPIL2, ZNF48, PKM, TCEA1, EIF3B, PAK1IP1, NUSAP1, NOL6, WDR43, RANBP2, BMS1, DDX23
Column: bcd-25-0112_supplementary_tables_s1-s7_suppst1.xlsx-Supplemental_Table_6-Unnamed_3; bcd-25-0112_supplementary_tables_s1-s7_suppst1.xlsx-Supplemental_Table_6-Unnamed_16; bcd-25-0112_supplementary_tables_s1-s7_suppst1.xlsx-Supplemental_Table_6-Unnamed_29

Paper: PMC12793833
